Paper: PMC7225063
Gene lists read by software from the paper's tables and supplementary files (Rummagene). Names were converted to human gene symbols, whatever the organism studied; row order is not kept.

Column: v1.xml-Table_3-Gene_symbol
Genes (27): ACAN, ADAMTS4, ADAMTS5, ADIPOQ, APLN, BMP2, CCL20, CCL3, CCL3L1, COL1A1, COL2A1, CXCL1, CXCL3, CXCL6, CXCL8, IL1A, IL1B, IL6, LEP, MMP1, MMP13, MMP3, MMP9, NFKB2, NFKBIA, RETN, TNF

Column: v1.xml-Table_5-Gene_symbol
Genes (16): ATP7B, CPLX4, CSNK1E, ETNK1, FBXO39, GARIN6, OR10A6, OR2J2, OR5M8, PCF11, RD3L, SHD, SIGLECL1, SLC10A2, TRPC5OS, UGT2B28

Column: v1.xml-Table_5-Gene_symbol_1
Genes (17): ACTRT3, CALHM2, CFHR3, CLEC4F, GFAP, GNAL, INSYN2B, KIF1C, MAD2L1, NCAPH2, NELFB, NFATC2IP, NPY, OR8D1, PLEKHN1, SART1, TCEAL3
